Paper: PMC12069378
Source: Rummagene, which extracts columns of genes from supplementary tables. Genes are given as human symbols even where the study used another organism, and not in the table's order.

Column: Table1.xlsx-Sheet1-49_overlapping_targets_between_ISL_and_MIRI
Genes (49): ABCB1 ABCG2 ACHE AKR1B1 ALDH2 ALOX12 ALOX15 ALOX5 APP ARG1 CFTR CHRNA7 CTSB CTSL CXCR4 CYP1B1 EGFR ESR1 F10 F2 F3 GLO1 IGF1R IGFBP2 IGFBP3 IGFBP4 IGFBP5 KCNMA1 MAOA MAOB MGAM MMP13 MPO NOS2 NOX4 PDPK1 PIK3CG PIK3R1 PIM1 PLAT PLAU PPARG PTGS1 PTGS2 PTK2 SNCA TERT TYR XDH
